Paper: PMC3262812
Source: Rummagene, which extracts columns of genes from supplementary tables. Genes are given as human symbols even where the study used another organism, and not in the table's order.

Column: pone.0030406.pdf-0-GENES
Genes (9): ATP2A2, PPIF, SIRT1, SLC25A14, SLC25A27, SOD1, SOD2, TBP, UCP2
